Paper: PMC4311423
Source: Rummagene, which extracts columns of genes from supplementary tables. Genes are given as human symbols even where the study used another organism, and not in the table's order.

Column: 13046_2015_121_MOESM3_ESM.xls-Sheet1-Unnamed_25
Genes (574): TGM1, INHBA, RAB17, IFT27, TMEM144, RABGAP1L, EVA1B, CATSPER2, CCN2, COL1A1, PLS1, ANXA8, MR1, MAP3K15, TSNARE1, TMEM255B, CXCL11, CYP3A7, KIR2DS4, CCDC74A, MX2, B4GALT6, RRAGB, NINJ2, CAVIN2, MFAP2, ZNF333, MARCKSL1, THBS1, GRAMD1B, CYP4F12, INSL3, VCX, BLTP1, MORN4, FSTL3, RGS16, LCLAT1, SERPINB5, SLC22A4, RARRES2, MSLN, PPP1R3F, GJB3, STAM2, NMU, UNC13A, DENND2C, MRPL30, PITX3, SPATA21, ZNF468, PMEPA1, PGM2L1, ST3GAL3, PTK6, KRT17, HBA1, PDZK1, CGB8, SMPDL3B, FZD10, KCNQ2, FLRT3, CSF2, DUSP9, TGM2, PPDPFL, PEX11G, MAP3K6, KRT16, MTMR11, KCNH5, TM4SF19, PPM1K, CALB1, APOBEC3A, PTGR2, ANTXR2, KLRC3, C1QTNF12, CCL26, FAH, CCL5, PLCB2, COPG2, ESAM, TRAF1, SHISA4, EMSY, TRIM29, PRDM12, STS, ABTB2, ATXN10, ASPH, ABTB1, CDC42, MUC5AC, SPHK1, TCIM, CDC14A, BATF2, ERAP2, UBE2G1, CFHR1, ID2, PBLD, MAGEA2, KRT15, ECM2, AHR, HSD3B7, VCY, CD177, SOX7, HSD17B6, CRELD1, CHRM3, ST8SIA4, SAA2, TNXB, NALCN, TAGLN, MC1R, SLC3A1, ITGA2, TRIM54, IFTAP, HIP1, IL15, PALM2AKAP2, RPS6KA5, SLC44A1, ALDH1L2, TMEM187, RDM1, DZIP1, CD68, VAV3, ZNF532, NT5E, PAXBP1, KCNAB3, TNFRSF11B, ALG10, ECM1, PLXNA2, TGFB1I1, KIR2DL3, ITGA3, SZT2, FUT1, L1CAM, KATNAL2, FAM234A, ZNF578, LRRC23, TFDP3, ATP6V1G2, HOMEZ, PIKFYVE, PDE2A, SHISA2, CHST2, SC5D, BFSP1, ADAM9, SFXN2, SLC52A1, MYO1G, CCDC92, STK11, CEP41, ASMTL, FABP3, MSH5, PCDHB10, UBD, RBP4, CKM, PRSS27, FMC1, DCAF8, ADAMTSL4, COL4A6, AVIL, ARL5A, POF1B, PDGFC, KIR2DL2, TAB3, VCX2, KIR2DL1, IGSF3, KCNC4, TMT1A, ATP2C1, KIR3DL2, TMEM190, CSPG4, IFI44L, SLC2A14, BMP5, SPATA17, FBXO6, CTNNBIP1, DENND11, ACTG2, AMOTL1, SERINC5, RDH5, LMAN1, GDA, ARID3A, CPA5, TMTC1, SULT2B1, B4GALNT1, SEMA3A, PLD1, INA, SMC1B, EPM2A, MEF2C, NLRP9, NKX2-1, PPP3CB, IL24, RBMS3, CYP1A1, MMD, BMPR2, EHF, PLAAT2, SPON2, CYP4F2, SIDT2, ALDH6A1, TINAGL1, PDE7B, STYXL1, ADORA2B, ATP6V0D2, UCP3, CABLES2, INTS6, PLK3, COL3A1, HES2, GLS, NPHP1, C11orf71, RTN4, UNC93B1, MTMR9, EID3, SAA1, CCRL2, PLTP, OLR1, ERLIN1, IGFBP4, KIAA1217, BDNF, GPRC5B, PLEKHF2, ACTC1, GSTZ1, TNFRSF21, EPB41L4B, LMTK1, UBASH3B, FXYD3, GDPD1, DGAT2, COX6B2, ZFP36, NRP2, TCTA, PODXL, MCCC1, PGK2, FCGR2A, LRRC39, OXR1, ZRANB3, CIMAP1C, CD44, CYP3A4, SORBS2, SCARA3, COL4A4, VCX3B, TFF1, COL11A2, MALL, SERPINB7, PEX6, VIPR2, HOGA1, RFTN1, PSCA, MANSC1, LHB, ARHGEF16, LAMP2, LYPD3, CD109, OSBP2, MCU, GALNT9, SCIN, OR51B4, IL33R, MIB2, TBC1D2, MTUS2, HS2ST1, ANXA3, CFH, DKK3, MMP7, CGB1, FBN1, TMEM38A, DSC2, CD70, AKR1B10, KRT34, SECTM1, FAP, GPC2, VAMP2, PRPH, ANPEP, RPGR, PLEKHH2, CCDC74B, INKA1, CHST5, CHN1, ZBTB7C, SETD7, TIMP3, HRK, MYBPC3, GPR87, SNAP25, ENDOD1, IGFBP6, MEF2B, ATOH8, NIBAN1, F2RL2, HNMT, PROCA1, GRIK2, MELTF, FRMD3, CDKN2D, MROH6, CHST13, KIR3DL1, SYCP2, MED16, MRGPRF, SLC26A1, LMO1, TMEM116, NCF2, CCDC34, KIR2DL5B, DUXA, KCNJ2, HOXB6, FAABTP, HES5, REEP1, GJB5, SETD3, DNMT3B, CTBS, MAOB, TMEM171, PPP2R2B, RBKS, CAMK1D, CLIC3, IL1RAP, CCNP, SLC7A7, TJP1, DIO2, KIR3DL3, EPS15, KCTD12, CYP1B1, KIAA0040, CGB5, ABCA1, SVEP1, ADGRG1, FNDC11, FGFR4, KLRC1, PER3, OTULINL, LAPTM5, C21orf91, ZNF66, TBC1D5, ZBTB26, GBP5, ITGB4, ACSM3, C4BPA, GDAP1, LAT, CREG2, SPP1, PROC, EPS8L3, WNT7B, CASP10, ITGB1, PCLO, JAK1, GNGT2, TTLL5, RNF144B, FABP6, F3, UPK3B, AOX1, ALPG, MB, ZNF76, NTN4, EPB41L5, HOXA1, MEOX1, REEP3, FN1, LMBR1L, PCDHB13, ADGRL2, STC1, PHGDH, TNNC1, FGL1, TFF2, WNT2B, TLL1, ANTXR1, S100A14, EVI2B, DAPK1, CRISP3, ANKRD46, FAM81A, FAM20C, LZTFL1, NRG1, NDUFC1, SLC25A52, ZNF185, KIR2DS1, AGT, ZSCAN2, DES, SLC6A15, RSPH1, PPP1R3E, PKP4, ACTA2, KREMEN2, FAM227B, PLEKHA3, ZNF497, RFX3, PSD4, UST, TGFB2, AHNAK, MAL2, CLDN15, ALPP, LRRFIP2, SLC39A10, C1RL, S100P, MUC2, LPAR5, CCN5, IL7R, TMEM107, SLC1A3, TFCP2, OSCP1, LAMB2, GTF2IRD2, ALS2CL, TRIM31, RBCK1, SP4, ANKRD22, CEP44, AAMDC, GAN, KIR2DS2, GPNMB, PTGER4, CYP11A1, CASP1, ZNF28, CDH13, LRRC49, GLI2, DZIP3, KRT14, LMLN, ZSWIM4, ETNPPL, TRAPPC6A, PDGFD, ALOX5, IL1B, DYNC2LI1, PCDH17, SDR16C5, BCL2L15, CLIP4, TERT, PELI2, KIR2DL4, PYHIN1, PAQR6, DNHD1, KIR2DL5A, VSIR, SCARA5, BBOF1, C10orf95, ANXA8L1, BANK1, LCN2, STK3, PPP1R9A, PLLP, BACE1, VCX3A, SPANXB1, HSPA6, ABCC6, RIBC1, KLRC2, KLRC4, RIMS4, SLC2A11, PCDH9, HCST, DNAL1, APOM, RAB27B, HBA2, ITGA1, MAML3, H1-3, KIR2DS5, GLT8D2, FGFBP1, KIF26A, P2RY2

Column: 13046_2015_121_MOESM1_ESM.doc-2-Symbol
Genes (24): RIMS4, HRK, FN1, PER3, CYP1A1, RBKS, SERPINB7, TJP1, SETD3, HSPA6, REEP1, FAM81A, TCTA, SLC2A14, FRMD3, TGFB2, ALDH1L2, VAV3, KATNAL2, FAH, EID3, VIPR2, ZFP36, MAL2
